Paper: PMC9482637
Source: Rummagene, which extracts columns of genes from supplementary tables. Genes are given as human symbols even where the study used another organism, and not in the table's order.

Column: 41419_2022_5246_MOESM2_ESM.xlsx-genes_list-PI3K_Akt_Signaling
Caption: Supplementary information
Genes (92): NOS3, PIK3CA, MOB1A, RRAGB, LAMTOR5, INPP4B, NDRG1, TSC1, PIK3R2, TSC2, AKT1S1, NDRG4, MOB1B, PHLDA3, ATP6V1B2, PRR5L, ZFYVE26, SGK2, KIF1B, SPAG5, AKT1, MDM2, ERAS, PIK3R4, FOXA2, NPRL2, CAD, DPYSL2, FOXO4, BRF2, AKT3, TBC1D7, PI4KA, RANBP3, WWTR1, NR4A1, PIK3CG, LAMTOR4, PARK7, WNK1, NDRG2, MIOS, WNK4, TNS2, AKT2, FOXO3, LAMTOR2, THEM4, HTT, PTEN, PRKD2, NOS1, PIK3R5, SGK1, PPP1R10, BORCS6, MAP4K3, WDR59, FNIP2, SEMA4B, INPPL1, RPS6KB2, BAD, NDRG3, DDIT4, GSK3B, LAMTOR1, PIK3R3, FKBP5, LAMTOR3, PIK3C2A, GRB10, PIK3CB, DEPTOR, FOXO1, MAPKAP1, GSK3A, YBX1, YAP1, ZFP36L1, PIK3R1, SYAP1, TCL1A, RHEB, NOP53, SH3BP4, SGK3, MACC1, PDPK1, PIK3C3, LARS1, PIK3CD

Column: 41419_2022_5246_MOESM2_ESM.xlsx-circRNAs_list-Gene_symbol
Caption: Supplementary information
Genes (22): INPPL1, TSC1, ZFYVE26, GSK3A, C8orf44-SGK3, PI4KA, LAMTOR1, PIK3CB, DEPTOR, FOXO3, SEMA4B, WDR59, SPAG5, KIF1B, THEM4, HTT, GIGYF2, AKT1, YAP1, AKT2, GSK3B, CAD
